Gene lists read by software from the paper's tables and supplementary files (Rummagene). Names were converted to human gene symbols, whatever the organism studied; row order is not kept.

Genes (19): CCL3, CCL3L1, CCL4, CCL5, CXCL12, CXCL8, CXCR4, HLA-A, HLA-B, HLA-C, HLA-G, HS3ST3A1, IL4, KIR3DL1, MBL2, SDC1, SDC2, SDC3, SDC4
Column: gm197-S2.DOCX-0-Unnamed_0
Caption: Additional data files 1 and **2**  Additional file 2A Word document giving effect estimates for SNPs near or within genes associated with HIV/AIDS. The data provided represent the genome-wide association analysis for specific regions that have previously demonstrated association with HIV/AIDS, described in the Introduction section  Click here for file

Paper: PMC3092107
